Paper: PMC12721125 (part 11 of 164)
Source: Rummagene, which extracts columns of genes from supplementary tables. Genes are given as human symbols even where the study used another organism, and not in the table's order.

Column: peerj-13-20467-s006.xlsx-c5_go_v2023_2_Hs_symbols-Unnamed_51
Genes (2244): GRP, SLC12A5, ATP9A, PIWIL2, BAIAP3, HEMK1, LAMA5, NAPEPLD, DMAP1, SLC13A5, TRPV1, SLC17A7, ALDH8A1, GLTPD2, CYP2D7, FXYD3, BAK1, ZNF304, STRADB, EXOC7, NOTUM, SRGAP2C, MT-ND4, GSK3B, TEKT4, PDPK1, CORO1C, DR1, APC, H3C1, ODF2, IKBKE, CALM2, CYTH1, EIF4G1, MUC4, MTURN, CCNY, TOPBP1, VMP1, NOTCH1, BCL7A, PNLDC1, ERFE, ADCY1, HTR4, GRPEL2, ELAVL1, ZMIZ1, MED21, HLA-F, STX16, EXT1, NUMA1, P2RY1, ITGB1, DPEP1, PCDHB6, MTIF2, CDX2, APOC3, TBX5, HPX, CEP78, SLC29A1, SNRPB2, GNPTAB, MYO5B, CYB5R3, ATP6V1G1, BLOC1S6, REG3G, TBP, CCP110, CX3CR1, BICD1, HMGN3, SPI1, CRTC1, TNFSF18, RFX6, F5, NCAPH2, SOD1, RAB18, RNF121, SNCA, CDK2, ANKRD6, RBPJ, GZMA, ATOH8, UBASH3B, DTX1, CD109, CDHR5, S100A13, ING1, SRC, ZC3H12A, CTSG, IL13RA2, PLA2G2E, EGLN3, WT1, EPS15, DNAAF6, AP3M2, RIC1, LAMTOR5, UBE3A, LRRK2, USP15, CALCR, NR3C2, PDGFD, BCAR1, INSR, TMEM107, SMAD1, SMO, ATCAY, RALB, NEO1, MRPL58, CTSB, STAT3, UNG, MIF, MAPK9, CLEC20A, C1QTNF1, EIF2S2, CBLN4, URAD, NUF2, TBK1, DGKI, STBD1, CPT1C, ECT2, SERPINF2, DNAJC5, SCP2, CD9, FSTL1, SCN7A, PIK3CG, NAIP, NLRP10, MTRR, GRHL1, NDUFA3, PNPT1, CLASP1, RPL35, PIGY, C4A, LSM2, ROBO1, MAPRE3, GSK3A, ARL6IP1, B3GNT3, BICC1, PLA2G2F, IGF1, RCAN1, RELN, PDCD4, CACNA1B, TERT, ALG1, NACA2, IFNA16, DAZ1, GRIK4, DTNBP1, LHX2, HOXB5, RAET1E, RAF1, GPLD1, PRSS3, RPL7L1, INPP5K, SH2B1, SAV1, OR5B21, RNASE2, LEPR, CCL21, FKBP1B, MICU2, PER2, ITPKB, WASHC1, FOXP1, UPP2, CD83, DRAXIN, IRF3, PTK2B, CD40, CTBP2, DUSP23, FBXL3, PGM5, CD74, IFFO1, CDK5RAP2, FBXO4, IDUA, ODAD4, BAIAP2L1, BAD, AQP11, LGSN, INAVA, PRG3, HES1, KAT8, SLC22A11, LIPA, TET3, HS3ST3A1, P2RX7, CD5L, TRMT10A, CDKN1B, NDUFB1, ESRP1, RASL11A, TNFAIP6, RNF186, CHMP2B, CLDN18, KCNJ11, TRPC1, INSIG2, TRPM1, ADM, GRM5, SLC6A9, DTL, SYAP1, ADRB1, CENPO, FLT1, AQP7B, CD68, MT-CO1, ST6GALNAC3, APBB3, TGFBI, CALM3, AGTRAP, SMG5, CAV3, MSGN1, COA6, FADS1, CD300A, CAPN2, HAND1, HSP90B1, TCIRG1, CX3CL1, EPAS1, ATP1B1, CPLX3, MSL1, ANKRD27, CXCL2, CDIPT, HACL2, NXNL1, CD14, MTMR2, GABRA3, ORM2, H2BC13, PIM1, INPP5B, AREG, VPS39, ADORA1, CYP11A1, CTNND2, CTCFL, PPP1R2, RAP1GAP, ANKLE2, RIOK3, SFXN1, DRC1, FCRL5, AKT3, ANP32B, KIF3A, NNT, SETD1B, FKBP4, SLC7A9, CYP4F2, CREB3, KRT19, NCOA4, JAGN1, PRDX2, BRK1, SENP3, MIB1, STX17, BIRC7, NFIB, FGR, DAB2IP, AKR1A1, MAPK14, RMI1, TENM3, CYP2E1, CCL22, MRPL18, GLRA1, BMP1, FAM162A, CD101, FAM20C, TMED10, UMOD, PHF1, LEF1, FGL2, UBQLN1, CFAP90, SETDB1, DRD5, EBP, MMP7, EIF4A3, BORCS5, TCAP, NFKBIA, CFAP70, ZNF502, CXCL1, ATP1A3, PMP2, ANKFY1, IL7, LINGO2, AP3S1, IL18R1, BAZ1B, CDK19, RSPO3, CCR6, APOBEC1, TAF8, MC1R, GH1, NCCRP1, IL10RA, FRS2, NOX1, GNAT2, SPTA1, FUOM, CAPN10, RBFOX3, AP1G1, RTN4RL2, DNAAF2, BCS1L, ASS1, DNAH7, EDF1, RAB34, GPR17, ANXA8, MDK, HOOK3, AWAT2, KCNG2, AXIN1, LHX1, IRX2, PARP1, SLC46A1, WDR1, CHP1, EN1, HNRNPA1, PRAMEF9, KL, MAD2L2, NOX4, SGPL1, SLC2A1, FIRRM, MBTPS2, FAAP20, PHF20, IL11, C1QBP, PACSIN1, YOD1, FGF2, CSF2, POMC, PTGDS, CLIC3, SREBF2, SMARCC1, CYP27B1, ARHGEF16, DEFB124, LILRB4, FBXW7, FFAR4, BMP6, FZD6, CEBPB, H2BC4, SEC61G, MAS1, SOCS1, ZIC3, FAM107A, OSBP, ACSM2B, CEP97, KCNJ2, FXYD6, SLC24A5, ATG9A, CHD8, SUPT3H, DPM1, HAVCR2, DGKH, PLAUR, GPC3, LIMA1, AFG3L2, ATP23, DCAF16, DNAAF4, LDHAL6B, GRK2, TOMM20, DLG5, INTS3, CPEB4, SPTLC2, FTSJ3, BAIAP2L2, ENDOG, MSI1, ARID2, GPX1, HSPB1, GPR37L1, VPS11, BICD2, TLR6, CXCL9, HCLS1, DHRS2, NME8, SEC31A, LDLR, LRP1, NOS1, BLTP1, TENM1, BHMT, SLC24A4, CACNG8, MACROH2A1, SMAD3, GUCD1, FABP3, CSNK1A1L, RAD23A, VEGFD, KEAP1, CLIC5, HTR5A, GRIN2D, FBLN2, GABRB2, TSPO, IREB2, CAP1, INCENP, DLD, SDHA, TNFSF13, VIL1, ATP5MC2, EIF3E, DHX35, DNM3, RALA, PINX1, ITGB2, ATP6V1D, LACC1, CYP2S1, CYBB, INCA1, METTL9, ANKRD54, CBX1, USP36, UBR1, ADORA2B, MMP12, CAV2, AKT2, ALCAM, COMMD9, PMAIP1, DHCR24, PDGFB, HABP4, TRADD, HDAC4, CCDC182, DSG2, USH1G, CCL25, SUMO1, GGA3, RNF31, EIF2B1, MRE11, ANGPTL6, AKR1B10, TYMP, SLC27A2, KRTAP10-12, CABP7, SCN1B, VEGFA, MCRS1, CLCN1, S100A8, XCL1, ESM1, ACOT11, MRPS16, HIP1, S100A10, DAG1, AGBL5, ATP6AP1, ASPSCR1, TGFB1I1, AIFM1, CENPW, FAR1, ARHGEF7, PAK1IP1, MCFD2, SCARB2, MBD3L1, HTR2A, GML, EDN2, GPR158, LIN28B, JAK2, CPTP, CPA3, ACCS, ASIC2, BORCS8, NCOR1, MMP14, CSN1S1, CDK20, IFNK, DHRS7C, H1-0, GADD45A, MORC2, CHMP4A, MDM4, KLHL31, UGT2A2, SETD6, TRIM5, LMO4, H4C5, KCND3, HAUS6, CHRNG, GPS2, MZB1, MAP2K1, NUDCD2, TRAK2, KCNE1, IL7R, NDNF, CARD9, CXCL3, IFIH1, TMX3, ARPC5, HTR6, IL5, CARTPT, CDH5, C2CD5, SYT4, IGBP1, KMO, SLC7A5, FOLR1, HACD1, SLC27A4, GRK1, CLTRN, DNA2, ATP10B, IL20RB, CARMIL1, PXDNL, PARP6, PNPLA3, HPRT1, PTPN22, RB1, SIRPA, CKAP5, BFSP2, RNASEL, TBXAS1, NTRK1, CDC42SE1, SETD2, HTR2C, CHRFAM7A, RAG1, TIAL1, AMBP, CAPN3, RP1, OSR1, MCM8, DNAAF19, SNX3, NDUFS7, MRAP, ARPC3, CNTF, TMEM120B, HNRNPU, ALDH1A2, KCNAB1, NKX2-5, FTH1, SIRT1, RIPK3, ATP1B2, RCL1, ACOX1, KLRC1, FAM3A, EYA1, CENPC, YWHAH, SIGLEC14, CEP85, LRP2, SHH, ATXN7L3, TEX15, CYP1A1, NCR1, WNT7A, DIXDC1, MAP2K2, TLR8, CXCL6, ARHGAP45, CCT4, ASTL, YBX1, PEF1, SEC23A, AVPR1A, ARID1A, IQSEC2, ATP2B4, RASAL2, ARMC5, ECM1, ENC1, HLX, UNC13B, SIX2, PSMB3, IL1B, KDM5D, AP2S1, IL6R, NOP53, STX1A, AP2A1, CACNA1I, DACT3, PDZRN3, CHMP6, HTR1B, C1QA, KIFAP3, CDK1, APBA1, TAF1, ATF1, HDAC10, TFAP2A, MESP1, MED13, CATSPERZ, SERPINB4, ACOT1, IL12A, LAMB2, RPE65, CD47, STARD5, GIP, OTX2, FBXO7, CALHM3, AHI1, CCL11, FOXQ1, RPS15, NBN, CDK10, INO80C, ANPEP, KIF26A, EIF3B, FABP1, ROCK2, BMP2, PTPRC, ARF4, DUSP10, BIRC5, ITGA5, CD160, DYRK3, CFTR, HLA-DQB2, ARL2BP, HNRNPR, GOLPH3L, GINS2, CACNA1A, ATP5PB, IL6, CNPPD1, NCBP2, FCN3, MAP1LC3B, CLASP2, GOLGA8B, FOXA2, NKAIN1, CSNK2A2, DUSP3, ANG, EMILIN1, CHGA, SPPL2B, ALPL, IL23R, MAP1LC3B2, MIF4GD, LAMA1, TGFBR1, NRTN, DVL1, CDC42EP5, EHD1, GOLGA6C, CLTC, STAP1, MCOLN1, FIBP, IRX3, CTDSP2, SCAMP5, NAF1, GBX2, PYCARD, CASQ1, TNF, DMAC2L, IGFBP7, CCL2, CLCF1, NME1, SLC3A1, ANXA3, SDK1, ATP1A1, HSPH1, CRNKL1, IL2, CFAP54, MYO18A, ZBED3, CENPK, GPR157, REG3A, PITPNM1, POU5F1, PLEKHF2, CACNB4, AEN, PLB1, RAD21, SLC26A2, CCL20, BMPR1B, NDUFA5, CDK13, ARL6IP5, RICTOR, DBF4, ADSS1, BCHE, KCNH5, EXOSC7, HOOK2, CD3G, CST7, GOLGA1, CDCA8, HNF1B, LDB1, SLITRK3, NPM1, RIPOR2, HPN, ITPR1, GCLM, DUSP22, PNKP, CHMP5, HMGB2, ALDH18A1, TEX101, SNAP47, RLIG1, FOXO3, LDB2, FABP4, MEF2C, DNHD1, SLC25A6, FERMT2, PCNA, ATP13A2, FCER2, HASPIN, OXER1, HSP90AA1, CELA1, STK3, RPS19, BRF2, CD274, ATP10D, OGFOD2, MAP2, MISP, PTCRA, UTP6, NSD1, ANO5, CAV1, RAP1B, CALCB, NUPR1, RPS6, CSK, CCN4, HLA-DQA1, EGLN1, CPSF3, MINAR1, UBXN2B, C1QTNF12, RYR2, PPARGC1A, BZW2, MYO9A, PRKAA1, PIP4K2A, FOXS1, IFI27, PTK2, DDHD1, LEP, NEUROD4, CD276, CDK5R1, KAT6B, MEF2D, CTSH, TRPV4, DHX9, PKP2, HDAC6, ING2, HNRNPA1L2, TBC1D20, NUP107, ATF5, DSC1, RBM46, CACNA2D1, CYP19A1, CCNJ, DDX52, DDB1, EEF1AKMT4-ECE2, ATF2, HELZ2, TIMELESS, TRIP13, CMKLR1, MBP, TIAM1, CLIC1, IFT140, CARD11, CFHR2, PSEN2, CALCOCO1, CCNB1IP1, CDH1, LIPK, RAB14, FXN, SSH1, STING1, CASP2, CYP2A6, ADAMTS8, FGF8, STRIT1, CBFA2T2, HTR3C, AKIRIN1, RAC1, LHB, ATP6AP2, DLG4, SCAP, FRMD6, INSIG1, PMS2, ATP1A2, HACD3, GRHL2, ADCY8, B3GNT9, WNT2, CA6, FBP1, LGALS16, MECP2, MARK1, CNGA1, CADM1, CD44, SLC6A14, NKX6-2, EPHA1, KCNIP2, CACNA1F, CUL3, RPP40, FIBIN, CYFIP1, RDH10, WNT3A, XRCC6, PRKAR1B, ANKS4B, CSMD1, NQO1, ARIH1, XKR7, NDRG2, METTL6, RAB27B, FAM161A, DAXX, PLA2G4C, TRIM37, YES1, METTL2B, MTSS2, SLC16A9, NTSR1, LETM1, FGF10, GPER1, HVCN1, HNRNPA2B1, HAS2, OXSR1, ARHGAP27, GAA, TAFA5, ALS2, CACNG3, CCDC92, ELOVL3, POLR2F, TWNK, KANK1, TAF11L9, ZFP36, MTX2, OPN3, TP53, PTPA, SKOR1, MLH1, MAPK8, ERN1, SALL1, ACVR2B, AMBRA1, SEMA6A, UGT1A1, HOMER1, MYD88, MAN2A1, CRLF3, TOE1, AVIL, ANXA2, RC3H1, CCDC38, RPS6KA2, BDKRB2, MBNL1, GRID1, SULT1A1, RAP2A, CNGB1, ATP4B, RAP1A, ARHGAP17, OSBPL8, SMC1A, EXOSC3, SYT3, GATA2, BMPR1A, KIF18A, MYH9, EPHB2, KPNA5, REST, MBD1, SELP, LHFPL5, TSSC4, RAD18, ZP3, NUP93, NT5C1A, SLC15A4, CDKL5, NDUFS1, NCF2, CPLX2, ENTPD7, NMU, PVR, ASCC3, ATG14, ATN1, ARHGAP6, ITGB5, CSTA, ACSL4, AXIN2, GFUS, ATP5F1A, KIF5A, TEX19, AURKA, SYNDIG1, IFNA7, AFDN, PIEZO1, PSMC3, CSRP2, PTPN6, ZPBP, ZACN, GHRL, SLC25A38, CRIM1, GRIN2B, GPM6B, TAF11L12, GPC1, TIMM23, F2, SERPINA1, CDK4, FOXP3, ARHGAP1, ARL6, CACYBP, OTUD5, TNC, PRICKLE1, MAD2L1BP, MR1, AGPAT2, SENP8, IL4R, DNAJC10, IKBKB, KCNE5, APOC2, MYB, APOB, BUD31, CHRNB2, CTDSPL2, ENPEP, ERBB3, KIF13B, SLITRK1, MAPK8IP2, G3BP1, NCKAP1L, ANTXR2, FOXJ1, IGF1R, CD3D, ZSWIM2, ZMPSTE24, UIMC1, RAD23B, ZBTB14, SNX6, SLC47A1, MAP1A, ANAPC4, SIRT6, HS2ST1, SPR, H1-3, PPM1G, HLA-DMA, ATG10, WNT11, FBXW4, BRCA2, SLC16A7, GJA1, POFUT1, EDN3, GJA5, MX1, DVL2, PALM, RNASEH2A, USE1, STAU2, SLC39A8, DEFB106A, CFH, SLC4A7, PTEN, NDUFA2, CA9, GDNF, CDO1, DYNLT2B, MED24, CD5, SPPL3, FBXW8, AZIN2, CHMP2A, EPB41, NLN, F11, ATP6V1C2, ALDH1B1, MAP2K6, HSF1, CAMK2B, DLG1, MDM2, NUP43, H2BC5, CA11, C1QC, BAG5, CYP39A1, NFKBIE, LPGAT1, WNT9A, AUNIP, GSG1L, DDX18, SYDE1, FHIT, MYC, MYO1H, PRKAR2A, CRLS1, LIPE, CIB1, ADORA3, CLEC7A, CAPZB, PIGS, B4GALT7, NUS1, CSRP1, KLK7, FLG, PICK1, FA2H, APLNR, KDM6B, ADRB2, METTL16, HOGA1, NOS2, ASCC2, DYNC2I1, ALOX5AP, THRA, ARG1, CCL5, CHMP1A, CES1, PLCG2, TRIB2, CACNA1H, SYT15, FGF1, MACF1, CASP4, PIM3, TMF1, NF2, INO80, NAIF1, LOC102724159, GBA1, MEF2A, AKT1, CD2BP2, GNL3, GNB3, BCL7B, SUV39H2, CYP4A11, ANKRD17, ARPC2, ARFGEF2, ITGB1BP1, LHX3, LBP, ING5, CNMD, EFNB1, RHO, COL5A2, KLHL13, BRAF, PTAFR, PCM1, GRK4, NPFFR2, SERPING1, DLX6, AMOT, COL11A1, PLEKHH2, MED12, TPCN2, NCOR2, ARHGAP4, DAB2, SCIN, RPL13A, IFI16, ASCC1, SLC9A8, G6PC2, INHA, IGF2BP1, STXBP2, TACR2, PPFIA4, STAC2, SULT1A2, SLC25A4, CTU2, ERBB4, COX7A2, DDX1, CCT7, HOPX, BCAP31, CD80, PRXL2C, BBS2, ANK3, JPH3, GRPEL1, QSOX1, P2RX2, ZEB2, DNAJB11, ELANE, SPRED1, CFAP58, BHLHE22, PARP12, RS1, GAD1, CACNA1S, DHFR, PRKRIP1, ESPL1, CNR1, CCL17, MED22, FLT3, CEP76, BBC3, POMT1, JAK1, EME1, HROB, PROX1, TSPO2, ARMC12, MOAP1, BBS4, HSPD1, CYP2F1, PPP4R4, SLC9B2, MAPK13, DCPS, ALG3, AOC1, PPP1R10, DEGS1, RDX, GABRA5, RNF14, STK11, PPP3CC, UBE2NL, JAG1, GREM2, FZD9, ZBTB16, MT3, GHR, HECTD1, ARF1, WNT10B, MTF2, MTMR6, NDUFS4, BAG3, ACSS2, RAD9B, ANXA1, TF, RBBP4, KRT27, CR2, INHBA, PTN, TRAM1, PLA2R1, MLLT11, DDX3X, MRPL50, CSF1R, ALOX5, NRIP1, AP3D1, KDM1A, CDKN2B, GSTO2, CALCA, PDE8B, GABRG2, TBX1, MYOG, GATA3, NRP1, CXCR2, RASSF2, EIF3L, GBX1, CXCL11, ANGPTL3, CCSAP, COX6B1, FLNA, RBMY1A1, MAPK7, CSNK1A1, ZAP70, SNX10, PTPN3, NDEL1, HTD2, CNN3, EFNA1, FBXW5, LRP3, LOC102724560, RFLNB, CCDC125, PIK3R1, APLP1, NOG, GEN1, RAPGEF3, PRXL2B, RHOA, BMP4, BIN1, CABS1, RGS2, ZC4H2, MPIG6B, TMEM201, PTPRE, CASQ2, PLA2G1B, PIBF1, CPQ, FLRT2, ENPP1, PLP1, MTOR, TAS2R3, RIN3, PIN1, EPS8, RBM8A, CHCHD6, TRAPPC10, FABP12, LCE2A, JAM3, GPC2, CCK, ATXN1L, BTBD8, CST11, LGALS3, MAP3K5, ARRDC3, ARHGAP15, MAFB, NUFIP2, CATSPERT, CLIP4, SMARCA5, FOS, ATP5PF, CDCA5, NEUROD2, SPTAN1, CLEC4E, DENND1C, ADORA2A, PPP1R1A, POLRMT, CRKL, LGALS9, BAG4, MISO1, DNER, BABAM1, ZC3H3, TMIGD1, DCAF13, MTCL2, GAS6, PDE6C, RUVBL1, CNOT6, USP10, EGFR, PTCH2, ADRB3, ALK, FGF19, UBE2J1, CHD4, MORC1, SOAT1, APELA, MDGA1, GSTP1, GRHL3, SLAMF1, RABEPK, ERMAP, HSPA1A, FTSJ1, IRF4, SULT1A3, ATP2B2, NOC2L, AMACR, CCDC28B, RIPK2, EXOC5, NDST1, RTEL1, PROK1, SIX4, SKOR2, ATRX, PAXIP1, CACNG4, CAD, ANKRD9, ARNT, PCSK9, EZR, OBSL1, SLAMF6, FSHR, KCNN4, SRRM2, PSEN1, SLC2A13, SLC1A2, VAMP8, CCDC80, DOC2A, IL1RAPL1, RAB38, NGF, EIF2B5, E2F1, DEFB104B, AVP, NUDT3, POFUT2, H3C4, RIPK1, TMEM126A, F3, DDX54, RFK, PGAM5, RAB3A, SEMA4C, NDUFC1, EZH2, KARS1, KIF22, PRCP, ASCL1, NOD1, TSLP, DOCK1, KCNQ1, NAT10, FSCB, VCP, GHRH, PTCH1, SLC5A7, ADAMTS7, VMA12, CLOCK, EEF1A1, TRDN, MCM3, MMP11, APBB1, IRGM, G6PD, TNNC1, PRKDC, EDN1, BSN, SSTR2, KRT24, THG1L, CENPF, SEMA5B, LACRT, SMPD1, IL23A, CA4, LDLRAP1, P3H2, CD1D, ESPNL, SLC37A2, MRPL54, NAGLU, CHERP, KDR, AK9, C1GALT1, NPY5R, SIRT5, LZTS2, TNFSF12, SYT6, HAAO, GCLC, WNT5A, ATP1B3, COG4, SZT2, TMEM119, CHMP4C, H1-4, BTK, ACSS1, TBX3, OVOL2, KRT38, N4BP2L2, GNA11, NRARP, STMN1, PIK3R4, CCL8, ATXN7, VIRMA, ATP7A, ELOVL4, FCRL2, PLOD2, NINJ1, PARL, APAF1, CLIC4, TXNDC5, CUL9, KDELR2, C2CD2L, PIGBOS1, PHF10, ISL1, LILRA3, ACSF2, SLC44A4, MED14, CYGB, INS, ANXA9, BTRC, ZNF764, MAG, PRDM7, CAPNS1, UCHL1, MGA, TTLL9, TGFB1, LASP1, FLNB, SWAP70, CNGA3, NFU1, BCL2, ECHS1, RIPPLY2, USP47, IMMP2L, PIP5KL1, ATP5F1E, KAT2A, PARK7, AKAP5, NOTO, LPAR1, DUSP14, ARHGAP33, PDLIM4, GRIN1, CLDN15, CPNE9, EPHB3, PPEF1, CCL3, RGP1, FNBP1L, SEC24B, MEN1, SAPCD2, F11R, C1QB, ZSCAN4, SCTR, NPLOC4, MMP2, AZU1, FANCD2, AK4, HLA-DRA, CRB2, STRA6, VPS13C, PIK3CA, CDK5RAP3, RARS1, HOXA11, PPP1CA, NTRK2, IL15, ARMCX5-GPRASP2, ACBD3, TSPAN6, CTNNB1, IVL, CIRBP, CASK, IFNA1, PPP2CA, PITX2, MAP4K1, BRD7, NFASC, GAPDHS, SPHK1, CAMKK2, PLAA, EOMES, KIF23, SLC32A1, GCDH, SPC25, CASP3, ETV2, PTPRS, BNIP3, ARG2, FZD7, CLDN24, GALNT5, BAP1, DEFA1, ANXA7, OPHN1, CYP26C1, DCP1B, DDR2, HRC, CDKN1C, SLC38A9, XRN1, CD28, BAIAP2, EFNA2, TRIM10, C1D, ELP4, BMAL1, CACNG1, CCR10, AMFR, PDSS2, PIK3C3, CYB5R4, IL1A, CCL7, SLCO1B1, CHMP7, PUS7, NCAPD3, CRYZ, SEC24A, GGA1, AMIGO1, PLSCR3, CBFB, MAPK1, FMR1, AP1AR, GPR21, HMGB1, MYH11, CDH2, GGTLC1, ERCC1, ACSF3, SMYD3, CDIP1, YBX3, YWHAE, ANO7, SLC5A8, C8B, ISG20L2, HADHB, ARFGEF1, ASH2L, TREX1, HOXA2, DAB1, OPRK1, HSPA9, CYP2C9, PITX3, KDM4D, MGAT5, UPP1, CCND2, PLG, ANGPT1, ATP6V1G2, VDAC2, IFNG, PKD2L1, KLHL3, GPR68, SPPL2C, CHRM2, CHFR, RTP5, IQGAP2, RIF1, HECW2, NDP, ESR1, SHMT1, ARHGAP31, F7, AVPR1B, MSH2, PTH, MACROD1, SLC34A3, CST2, CD40LG, HIF1A, MRPL23, CD24, MALT1, RAMACL, HOXB7, DDI2, MEGF10, EID2B, RSRP1, TPST2, NR2E1, GCKR, APOA1, CAPRIN1, CYTH2, SLC13A3, LIN28A, DYNLT1, ARHGAP35, NDUFB2, FBXL20, F2RL1, DDRGK1, ATP6V1B2, B4GAT1, MARCHF8, PPP2R3C, FKBP1A, IKBKG, KRT31, WASL, RPL34, IL15RA, TIRAP, PIK3CB, INTU, RAB11B, HPGD, XRCC3, OR10A7, BRCC3, BARHL2, KCNJ13, FGF14, MT-ND2, BMPR2, SANBR, BCOR, HDAC1, SLC25A18, TLCD2, DDX28, BRD2, COL6A3, ABCG4, RARA, CCDC85C, KRT74, NEDD9, LARGE1, CASP8, RD3, SLC35C1, DHPS, HGF, RPL41, CAPN1, BRD4, FGF13, SLC16A14, PLXNC1, CDA, F2R, COX8A, SASH3, PEX6, AHSG, RAMP3, CLU, CERS1, CRK, CLIC6, MYMX, MMP24, PLCB1, COX6A2, CACNB3, TSC1, PRKCE, RPS3, DLX2, COQ7, IFNE, CAMK2G, HK3, WAC, BDNF, TCF7L2, ATP11A, SPRR1A, SIX1, FOXN1, ANKRD23, TAF1L, C6, MNAT1, SPP1, CDC6, CD27, C4B, NFATC3, BMP8A, CENPA, GRIK5, CD200, ASB18, CHEK2, EPG5, WASF1, KCNJ4, CYSLTR1, COPS6, DCTPP1, PRKN, NXF2B, TGFB3, INPP5F, SESN3, EMD, HRH1, IFNLR1, NPHP3, SEMA3C, CD1B, CPNE6, BECN1, CSNK2B, KCNH2, DHX34, DIS3, CDC27, PDCL, ARL8B, RAB7A, APOE, H2BC12L, CDH18, PRKCQ, SVIL, SRF, TRPV2, CD38, GPT, ARHGAP10, DLGAP5, GSPT1, UQCRQ, OR11L1, SAMSN1, CD4, PSMD10, TIA1, NMT1, TRA2B, SLC16A12, ANGPTL4, CEBPA, IDH2, ROBO2, CHCHD2, AKAP12, SREBF1, IFI30, NEFL, ZFYVE1, ARID4A, CHRM3, CTDSP1, RBBP7, FRS3, HLA-DRB5, USP7, KANSL2, CYP2R1, CLIP2, GATA6, ITGB3, STON1, CRY1, RNF25, TRPM4, ATG5, IHH, UBE2D4, DGUOK, PICALM, BLNK, IFNB1, GRID2, YAP1, EGF, MFSD2A, HNRNPLL, SLC4A2, VPS53, CIZ1, HEXD, BATF, DYNC2H1, HSPA2, COL3A1, CTSK, AUTS2, MAP3K20, FBLIM1, TMOD3, HTRA4, FAM86B2, DNAJB2, AMH, EXT2, HACD2, AR, JAG2, CTNNA1, ADRA2A, HP, DNM1L, SAG, NOD2, ARHGEF28, NEU4, SYT2, HRNR, IL17F, CDK5, RHOB, KAT7, M6PR, PARD3, GTPBP6, SSTR4, IL12RB1, NOP2, BASP1, PDE5A, KLF5, PRPH2, APOD, EDNRA, TICAM1, ADA2, CALR, SNAI2, AK7, SHOX2, B4GALNT4, RILPL1, DRD3, DDIT4, TCERG1L, SUN1, HOXC11, IFT172, PRPF19, HEXB, PINK1, SCN4B, ZWINT, MRPL35, P3H4, OAS1, EXOSC5, CLEC4M, SCARB1, RNF8, TSC2, NPHP4, WNT1, DHRS7, SEPTIN11, GC, ARHGEF5, RRAGD, CRP, IFT57, ADCY7, TDRD7, CPNE4, FCGR2B, S100A7, TARDBP, SCD5, PPM1F, RAB11A, HTRA1, SCN5A, TBC1D14, PYCR1, NIT2, HEXA, CDC42, GID8, DENND4C, HDAC2, CYLD, MRPL24, CTH, SLC10A4, RAB8A, CNIH3, GGTA1, COMP, ASIC1, DVL3, CDKN2A, TGFBR3, CYP4F3, COPG2, CD244, AKIRIN2, SURF4, CRTAM, UGT1A7, FYN, GMNC, FOXC1, RPGRIP1L, B4GALNT2, EEF1A2, EFNA5, FBXO5, CEACAM1, ATP4A, HNMT, HSPA1B, ITGA8, EFNB3, NPHS1, CLDN4, PABPC1, SLC7A11, IRS1, FIS1, APCDD1, CAMK2A, AKT1S1, PPCDC, PPP3CA, CYP3A7, PDGFRA, AGL, DAPK3, NOL12, CMTM3, ASAH1, CHRNA1, USH1C, CHRNA4, HLA-DRB1, LAMP1, TOB1, EVL, BUB3, CATSPER3, CAST, ARHGEF25, KCNE4, PCOLCE
